Paper: PMC9837181
Gene lists read by software from the paper's tables and supplementary files (Rummagene). Names were converted to human gene symbols, whatever the organism studied; row order is not kept.

Column: 41598_2023_Article_27585.nxml--Unnamed_0
Caption: bone marrow. Details of primer sequences used for the experiment are presented in Table **4**  Nucleotide sequences of the primers used for real-time RT-PCRGAPDHRNA18S1HMBSSPP1BMP2RUNX2ALPBGLAPNFKB1FOSTNFRSF11BTNFSF11ACP5NFATC1SMAD1IL1BTNF
Genes (15): SPP1 RUNX2 GAPDH TNF NFKB1 HMBS BMP2 FOS SMAD1 IL1B NFATC1 BGLAP TNFSF11 TNFRSF11B ACP5
